Paper: PMC3592836
Source: Rummagene, which extracts columns of genes from supplementary tables. Genes are given as human symbols even where the study used another organism, and not in the table's order.

Column: pone.0058453.s009.xlsx-NovelTran_Genename_summary-Matched_gene
Caption: them, 8,579 potentially novel transcript isoforms were identified to Jiyan-1, corresponding to 3,476 genes (**Table S7**)  Potentially novel transcripts and GO annotation. (XLSX)  Click here for additional data file
Genes (1991): A1CF, AAAS, AACS, AAGAB, AARS1, AARS2, AASDHPPT, AASS, ABAT, ABCA5, ABCA7, ABCB11, ABCB9, ABCC1, ABCC2, ABCD1, ABCD4, ABCE1, ABCF3, ABCG8, ABHD11, ABHD12, ABHD18, ABI2, ABLIM1, ABLIM2, ABTB1, ACACA, ACACB, ACADL, ACADM, ACADSB, ACADVL, ACAT2, ACIN1, ACOX3, ACP2, ACP6, ACSL4, ACSL5, ACSL6, ACSS1, ACSS2, ACTN2, ACTN4, ACTR1B, ACTR8, ACY1, ADAM15, ADAM19, ADAM28, ADAM9, ADAMTS12, ADAMTS13, ADAMTS20, ADAMTS7, ADAR, ADCK5, ADCY3, ADCY5, ADD1, ADD2, ADGRA3, ADGRG6, ADGRL4, ADGRV1, ADNP2, ADPRM, ADSS2, AFF1, AFG2A, AGFG2, AGGF1, AGL, AGO1, AGO2, AGO4, AGTPBP1, AHCTF1, AHCYL2, AIFM1, AKAP13, AKAP9, AKT1, ALDH1L1, ALG13, ALKBH8, ALPK1, ALS2, ALYREF, AMFR, AMOT, AMOTL2, ANAPC1, ANAPC4, ANAPC5, ANAPC7, ANGPTL6, ANKFY1, ANKHD1, ANKIB1, ANKK1, ANKRD11, ANKRD16, ANKRD30B, ANKZF1, ANLN, ANO7, ANP32D, ANXA6, AOX1, AP1B1, AP1M2, AP2M1, AP3B1, AP3D1, AP4B1, AP4E1, AP5Z1, APBB2, APEH, APEX2, APIP, APLF, APLP1, APOOL, APPL1, APPL2, AQR, AREL1, ARFGAP3, ARFGEF1, ARFGEF2, ARFGEF3, ARHGAP10, ARHGAP12, ARHGAP18, ARHGAP23, ARHGAP24, ARHGAP25, ARHGAP30, ARHGAP40, ARHGEF10, ARHGEF11, ARHGEF16, ARHGEF17, ARHGEF37, ARID3A, ARID4B, ARL5A, ARL8A, ARMC9, ARMH3, ARNT, ARPC1A, ARSG, ASAP2, ASCC3, ASH1L, ASH2L, ASIC4, ASL, ASPG, ASPH, ATAD1, ATAD2, ATAD2B, ATAD5, ATE1, ATF1, ATF6, ATF6B, ATG2A, ATG3, ATG4B, ATG4C, ATIC, ATL2, ATL3, ATOSA, ATP10B, ATP10D, ATP13A2, ATP2A3, ATP5MF-PTCD1, ATP8B1, ATP8B2, ATP9A, ATR, ATRIP, ATXN2L, ATXN3L, ATXN7L3, AURKA, AXL, AZIN1, B4GALNT3, BAIAP2L2, BANP, BAP1, BAZ2A, BCAR3, BCO1, BDKRB2, BFAR, BICC1, BICDL2, BICRA, BIN2, BIN3, BLK, BLOC1S2, BLTP2, BLTP3A, BLZF1, BMAL1, BMPER, BMS1, BNIPL, BRAT1, BRCA1, BRCA2, BRD2, BRD8, BRD9, BRI3BP, BRIP1, BRPF1, BRWD3, BTBD8, BTBD9, C1R, C2CD3, C5, C5orf22, CABIN1, CACNA1B, CACNA1C, CACNA1G, CAD, CADPS2, CAMK2D, CAMKK2, CAP2, CAPN15, CARD10, CARM1, CARMIL2, CARNMT1, CARS1, CASKIN2, CASP8, CASP9, CBFA2T3, CBLB, CBX5, CC2D1A, CC2D1B, CCDC136, CCDC174, CCDC18, CCDC186, CCDC50, CCDC61, CCDC88B, CCDC9, CCM2, CCN4, CCNA2, CCNF, CCNH, CCNK, CD2AP, CDC14A, CDC14B, CDC27, CDC40, CDC42BPA, CDC5L, CDC6, CDCA7, CDH15, CDH16, CDH26, CDIP1, CDIPT, CDK11A, CDK13, CDK20, CDK4, CDK5, CDK7, CDON, CDS2, CELSR2, CELSR3, CENATAC, CENPE, CENPF, CENPI, CEP104, CEP135, CEP43, CEP55, CEP78, CEP85, CEP97, CETP, CFAP43, CFB, CFLAR, CFTR, CHD1, CHD2, CHD6, CHERP, CHFR, CHID1, CHM, CHRDL2, CHTF18, CIAO3, CIC, CILK1, CLCN3, CLCN6, CLCN7, CLGN, CLIP1, CLIP2, CLK2, CLPB, CLSPN, CLSTN1, CLSTN3, CLTB, CLTCL1, CMTR1, CNKSR1, CNOT10, CNOT6L, CNOT9, CNTN2, COBL, COG1, COG2, COG5, COG6, COL11A2, COL20A1, COL24A1, COL4A1, COL4A2, COL4A5, COL4A6, COL5A1, COL6A1, COPB1, COPG2, COQ6, COQ8B, CORO1A, COX16, CPAMD8, CPAP, CPD, CPLANE1, CPS1, CPSF1, CPSF2, CPSF7, CPT1A, CPT1B, CRAMP1, CREBRF, CRELD1, CRISP3, CROCC, CROT, CRTC2, CRYBG2, CSF3R, CSK, CSMD2, CSNK1G1, CSNK2A1, CTC1, CTCF, CTDP1, CTDSP2, CTIF, CTR9, CTTN, CUEDC2, CUL1, CUL2, CUL4A, CUL4B, CUL5, CUTC, CUX1, CUX2, CWC22, CWC25, CWF19L2, CYB5A, CYFIP1, CYFIP2, CYP24A1, CYP2C9, CYP2U1, CYP4V2, CYP7B1, CYTH2, DAB2, DAGLA, DAZAP1, DCAF1, DCAF6, DCBLD2, DCP1B, DCTN4, DDHD2, DDR1, DDX1, DDX11, DDX19A, DDX23, DDX24, DDX27, DDX46, DDX52, DDX54, DEF6, DENND1A, DENND1B, DENND1C, DENND4B, DENND4C, DENND5A, DEPDC5, DERL1, DGCR8, DGKD, DGKG, DGKI, DGKQ, DHRSX, DHX29, DHX35, DHX36, DHX37, DHX38, DHX40, DHX58, DHX8, DIAPH1, DIAPH3, DICER1, DIP2A, DISP2, DLC1, DLG5, DLGAP5, DMGDH, DMWD, DMXL1, DMXL2, DNAAF5, DNAH2, DNAH3, DNAH5, DNAH9, DNAI3, DNAJC10, DNAJC13, DNAJC2, DNAJC21, DNAJC3, DNMBP, DNMT1, DNPEP, DOCK1, DOCK10, DOCK4, DOCK5, DOCK6, DOCK7, DONSON, DOP1B, DPH6, DPP3, DPP9, DPY19L1, DRAP1, DRG2, DSC1, DTX1, DUS3L, DUSP16, DVL1, DYM, DYNC1H1, DYNC1LI1, DYRK1A, DYSF, DYTN, E2F1, E2F3, E2F8, E4F1, EAF2, EAPP, EBF3, ECE1, ECE2, ECH1, ECHDC2, ECI1, EDRF1, EED, EFEMP1, EFR3A, EFS, EFTUD2, EI24, EIF2AK1, EIF2AK2, EIF3A, EIF3CL, EIF4ENIF1, EIF4G3, ELAPOR1, ELF3, ELK1, ELK4, ELL2, ELMO1, ELMO3, EML1, EML4, EML6, EMSY, ENKD1, ENPP1, ENPP4, ENPP6, ENTPD1, ENTPD6, ENTPD7, EPAS1, EPB41L2, EPB41L5, EPCAM, EPHA3, EPHX2, EPN1, EPS15, EPS8, EPS8L2, ERAP1, ERBB2, ERBIN, ERCC1, ERCC8, ERN2, ERO1A, ESCO2, ESRP1, ESRP2, ESYT3, EVI5, EXD3, EXOC1, EXOC2, EXOC3L1, EXOC3L2, EXOC4, EXOC6, EXT2, EXTL2, EYA3, FAM120B, FAM133B, FAM135A, FAM13B, FAM149B1, FAM168B, FAM193A, FAM234B, FAM3C, FAM50B, FAM91A1, FARP2, FAT4, FBLIM1, FBLN2, FBN3, FBRSL1, FBXL2, FBXO10, FBXO17, FBXO22, FBXO25, FBXO31, FBXW12, FBXW5, FBXW8, FCGBP, FER1L6, FES, FGA, FGD3, FGFR4, FHIP1B, FHOD1, FIP1L1, FKBP15, FKBP7, FLCN, FLNA, FLT1, FMR1, FNDC1, FNDC3A, FNIP1, FOXP4, FOXRED1, FOXRED2, FPGS, FRA10AC1, FRAS1, FREM1, FRMD1, FRMD8, FTSJ1, FXR1, FZD4, G3BP2, GABARAPL2, GADD45GIP1, GAK, GALC, GALK2, GALNT1, GALNT11, GALNT16, GALNT6, GALR1, GAN, GARNL3, GBF1, GCC2, GCDH, GCLC, GCN1, GCNA, GGA2, GGCX, GIGYF2, GIT1, GK5, GLB1, GLDC, GLI1, GLI3, GLUD1, GLYR1, GMCL1, GMEB2, GMIP, GNL3L, GOLGA1, GOLGA2, GOLGA4, GOLIM4, GOSR1, GPAM, GPATCH3, GPD1L, GPN1, GPR108, GPR132, GPR137C, GRAMD1B, GRAMD1C, GRAMD4, GREB1L, GRIA2, GRIK4, GRIP1, GRK6, GRM7, GSR, GSTK1, GTF2A1, GTF2A1L, GTF2B, GTF2H1, GTF3C2, GZF1, HACD3, HACE1, HAGH, HAL, HBS1L, HCFC1, HCFC2, HCLS1, HDAC10, HDAC5, HDAC6, HDAC9, HEATR1, HEATR3, HEATR5A, HEATR6, HECA, HECW1, HELLS, HELQ, HERC2, HERC3, HERC4, HERPUD1, HINFP, HIP1, HLTF, HM13, HMGCL, HMGXB3, HMMR, HNF1A, HNRNPA2B1, HNRNPD, HNRNPM, HOOK3, HOXA3, HP1BP3, HPS1, HPS5, HSD17B14, HSD17B8, HSPA14, HTATSF1, HYOU1, IBTK, ICA1L, ICE2, IDE, IDUA, IFT122, IFT172, IFT54, IFT88, IGF2BP2, IGF2R, IGLON5, IGSF3, IK, IKBKE, IL12RB2, IL13RA1, IL16, IL2RB, IL6R, ILF3, ILK, IMPACT, INCENP, ING3, INO80D, INPP4B, INPP5B, INPP5D, INPP5E, INPPL1, INTS11, INTS9, INTU, IPO11, IPO4, IPO5, IPO7, IQGAP1, IQGAP3, IRAG1, IRAG2, IREB2, IRF3, IRF7, IRF8, IRS4, ISM2, ITGA2, ITGA3, ITGA7, ITGA8, ITGB5, ITIH6, ITK, ITPR2, ITPR3, ITSN1, IVNS1ABP, JADE2, JAG1, JAK1, JAK3, JARID2, KANSL1, KAT2A, KAT2B, KAT6A, KAT6B, KATNA1, KATNB1, KATNIP, KCNAB2, KCNQ4, KDM1A, KDM1B, KDM4C, KDM5D, KDM6A, KDR, KHDC4, KHSRP, KIAA0319L, KIAA0513, KIAA0753, KIAA1143, KIAA1755, KIF15, KIF16B, KIF1B, KIF21B, KIF26A, KIF3A, KIF3B, KIFAP3, KIFC1, KIFC3, KIT, KL, KLC1, KLC3, KLC4, KLF3, KLF8, KLHDC4, KLHL22, KMT2E, KMT5B, KNL1, KRI1, KRTCAP3, KYAT3, L2HGDH, L3MBTL2, L3MBTL3, LAMA2, LAMA4, LAMA5, LAMB2, LAMB3, LAMC3, LANCL1, LARP1B, LARP7, LARS1, LARS2, LASP1, LBR, LEMD3, LENG8, LEO1, LGALS4, LGR4, LIG3, LIMK2, LIN54, LIPG, LLGL1, LLGL2, LMBR1, LMNB1, LMNB2, LMTK2, LONP1, LONP2, LOXL1, LPCAT2, LPL, LPP, LRBA, LRCH4, LRIG3, LRP1B, LRP6, LRPPRC, LRRC59, LRRCC1, LRRFIP1, LRRFIP2, LRSAM1, LRWD1, LSG1, LTA4H, LTBP2, LTBP3, LTN1, LZTR1, MAD1L1, MAD2L2, MADD, MAEA, MAK, MAMDC4, MAML1, MAN1A2, MAN2A2, MAN2C1, MANBA, MAP1B, MAP2K5, MAP3K15, MAP3K2, MAP3K4, MAP3K5, MAP3K6, MAP3K7, MAP4K1, MAP4K2, MAP4K5, MAP7D3, MAPK13, MAPK8IP3, MAPKAP1, MARF1, MARK2, MARK4, MAST4, MATN1, MATN2, MCCC1, MCM3, MCM3AP, MCM5, MCM6, MCM8, MCOLN1, MCRS1, MDM2, MDM4, ME2, MEAF6, MEAK7, MECOM, MED12, MED13L, MED15, MED24, MED25, MEGF6, MEGF8, METTL14, MFN1, MFN2, MFNG, MFSD1, MFSD12, MGA, MGAT3, MGAT4A, MGAT5, MIA2, MIB1, MIER1, MINDY1, MINDY3, MIPEP, MKLN1, MKNK1, MKS1, MLEC, MLLT6, MLXIPL, MMP25, MMS19, MNMIP1, MOCOS, MOGS, MORC3, MORC4, MOV10, MPHOSPH8, MPP7, MRC2, MRE11, MRM3, MRPL3, MRPL9, MRTFA, MTA1, MTA2, MTA3, MTCH2, MTCL1, MTCL2, MTF2, MTG1, MTHFD1, MTMR1, MTMR10, MTMR11, MTMR14, MTPAP, MTRR, MTSS2, MUS81, MVB12A, MVK, MVP, MYBBP1A, MYBL1, MYBPC1, MYEF2, MYO1E, MYO1F, MYO1G, MYO5B, MYOM2, N4BP2, NAA25, NAA35, NADK, NAGPA, NAPG, NARF, NAV3, NAXD, NAXE, NBAS, NBN, NCAPG, NCBP1, NCKAP1, NCKAP1L, NCKAP5L, NCKIPSD, NCOA1, NCOR1, NDRG2, NDST1, NDUFAF1, NDUFAF5, NDUFS3, NEB, NEDD1, NEDD4, NEDD4L, NEK7, NEK8, NEK9, NEMF, NEO1, NEURL1B, NEURL4, NF1, NFATC3, NFIB, NFIC, NFKB2, NFRKB, NHSL1, NID1, NID2, NIN, NINL, NLN, NLRC3, NMD3, NOC3L, NOD1, NOP14, NOS1, NOSTRIN, NPAS2, NPC1, NPC1L1, NPEPPS, NPHP3, NPL, NPNT, NPR2, NPRL2, NR1H2, NR2C1, NR2C2, NRBP2, NSD3, NT5C3A, NT5DC2, NT5DC4, NUAK1, NUB1, NUDC, NUDT1, NUDT8, NUMB, NUP107, NUP160, NUP205, NUP214, NUP58, NUP98, NXF3, NYNRIN, OCRL, OPA1, OPHN1, OPTN, ORC1, OS9, OSBPL5, OSBPL6, OSBPL8, OSBPL9, OTUD3, OTUD4, OTUD7A, OTUD7B, OTULIN, P2RX4, P2RX5, P2RY2, P2RY6, P3H1, P4HA2, PACS1, PACS2, PAIP1, PAK4, PALLD, PALM2AKAP2, PAM, PAN3, PANK4, PAOX, PAPLN, PAPPA, PAQR5, PARN, PARP1, PARP10, PARP11, PARP3, PARP4, PATL1, PATZ1, PAWR, PAX5, PAXIP1, PCBP4, PCCA, PCCB, PCGF5, PCK1, PCNT, PCNX1, PCNX4, PDCD1LG2, PDE2A, PDE4D, PDE5A, PDE7B, PDHX, PDLIM1, PDLIM4, PDPK1, PER1, PER3, PES1, PEX6, PEX7, PFKL, PGAP6, PGM1, PGM3, PHAF1, PHF12, PHF14, PHF19, PHF2, PHF21A, PHF8, PHKA1, PHKA2, PHKB, PHKG2, PHLDB3, PHRF1, PHTF1, PHTF2, PIAS2, PIBF1, PIGK, PIGN, PIGQ, PIGU, PIH1D1, PIK3AP1, PIK3C2A, PIK3C2G, PIK3IP1, PIKFYVE, PKD1L1, PKD2, PKHD1L1, PKN1, PKN2, PKNOX2, PLA2G4A, PLA2G6, PLA2G7, PLAT, PLBD2, PLCB3, PLCB4, PLCE1, PLCG2, PLD4, PLEKHA3, PLEKHA8, PLEKHG4B, PLEKHG5, PLEKHG7, PLEKHH2, PLEKHM1, PLEKHM2, PLEKHM3, PLEKHS1, PLK3, PLK4, PLRG1, PLS3, PLTP, PLXDC2, PLXNA4, PMPCA, PMS1, PMS2, PNISR, PNPLA6, PNPLA7, PNPT1, POC1A, POC5, POGLUT1, POLA1, POLD3, POLE, POLE2, POLI, POLM, POLR1A, POLR1B, POLR1E, POLR3A, POLR3B, POLR3E, POLRMT, POMGNT1, POMT1, POP1, POT1, POU6F1, PPA2, PPAN, PPAT, PPEF1, PPFIA1, PPFIA4, PPIL2, PPL, PPP1R10, PPP1R12A, PPP1R13L, PPP1R21, PPP1R37, PPP2R5D, PPP4R3A, PPP4R3B, PPT1, PPT2, PRDM16, PRDM2, PRDM5, PREB, PRIMPOL, PRKAR1A, PRKAR1B, PRKCQ, PRKCSH, PRKD2, PRKDC, PROC, PROSER1, PROX1, PRP4K, PRPF18, PRPF3, PRPF38B, PRPF40A, PRPF6, PRPF8, PRR12, PRR5L, PRRC2A, PRRC2B, PRRC2C, PRUNE1, PSD2, PSEN2, PSIP1, PSMA3, PSMB1, PSMC2, PSMD1, PSMD13, PSMD2, PSMD6, PTCD3, PTCH1, PTCH2, PTGFRN, PTK7, PTPN12, PTPN13, PTPN14, PTPN18, PTPN21, PTPN23, PTPN7, PTPRA, PTPRB, PTPRD, PTPRQ, PTPRT, PUM1, PUM3, PXK, PYGB, PYROXD1, QRSL1, QSOX1, QSOX2, R3HDM2, RAB11A, RAB11FIP3, RAB24, RAB6C, RABGGTA, RABL6, RAD17, RAD52, RADX, RALBP1, RALGAPA1, RALGAPA2, RALGAPB, RALGDS, RALGPS1, RAPGEF1, RAPGEF3, RAPGEF6, RAPGEFL1, RARS2, RASGRP1, RASGRP2, RASIP1, RASSF3, RASSF4, RB1CC1, RBCK1, RBL1, RBM10, RBM17, RBM22, RBM26, RBM28, RBM39, RBM5, RBPMS2, RC3H1, RCC2, RCCD1, RCN2, RCOR3, RDH13, RECQL5, REEP3, RELCH, REPS1, REPS2, REST, RETREG2, REV1, REV3L, RFC1, RGL3, RGS14, RHEB, RIC1, RIC8B, RIF1, RIMBP2, RIN1, RIOK2, RIOK3, RIPK1, RIPOR2, RMI1, RMND1, RNASEH2B, RNF10, RNF111, RNF123, RNF20, RNF217, RNF34, RNF40, ROCK1, ROR2, RORA, RORC, RPAIN, RPAP1, RPAP3, RPGRIP1, RPN1, RPS6KA1, RPS6KA4, RPS6KA5, RPS6KA6, RPS6KC1, RRBP1, RREB1, RRN3, RRP12, RRP1B, RRP9, RSPRY1, RSRC2, RTF1, RTF2, RTKN2, RUBCN, RUFY2, RUFY3, RUSC1, RUSC2, RUVBL1, RWDD2B, RYK, SAFB, SAMD11, SAMD4B, SART3, SBF1, SBNO1, SBNO2, SCAF1, SCAF4, SCAF8, SCAPER, SCARF2, SCLY, SCN7A, SCP2, SCRIB, SCUBE2, SCUBE3, SCYL1, SDAD1, SDHA, SDHC, SDK1, SDR39U1, SEC13, SEC16A, SEC24A, SEC31A, SEC31B, SEC62, SEC63, SECISBP2L, SEL1L, SEMA3D, SEMA3E, SEMA4C, SEMA4F, SENP6, SEPHS1, SEPSECS, SERAC1, SERINC5, SERPINE2, SESN2, SESTD1, SET, SETBP1, SETD1A, SETD1B, SETD2, SETD4, SETDB1, SETDB2, SF3B2, SFMBT1, SGCE, SGK1, SGK3, SGO1, SGPL1, SGSM2, SGSM3, SH3BGR, SH3BP1, SH3BP2, SH3TC1, SH3TC2, SHANK2, SHBG, SHC1, SHE, SHISA5, SHKBP1, SHPRH, SHROOM4, SI, SIDT2, SIGLEC1, SIK3, SIN3B, SIPA1, SIPA1L2, SIPA1L3, SKAP2, SKIC2, SKIC3, SKIL, SLC12A6, SLC12A9, SLC13A3, SLC15A2, SLC15A4, SLC16A4, SLC17A5, SLC22A17, SLC25A10, SLC25A25, SLC25A3, SLC25A39, SLC27A1, SLC2A2, SLC30A5, SLC37A1, SLC38A10, SLC38A2, SLC38A4, SLC3A2, SLC43A1, SLC44A2, SLC44A4, SLC4A2, SLC4A7, SLC4A8, SLC5A10, SLC6A7, SLC9A3, SLC9A7, SLCO2A1, SLF2, SLIT3, SLITRK5, SLTM, SMAP2, SMARCA2, SMARCAD1, SMARCAL1, SMARCD2, SMG5, SMG6, SMO, SMPD1, SMPD2, SMPDL3A, SMURF1, SMYD3, SMYD4, SNAP23, SNAPC3, SNCAIP, SNRNP200, SNRPA1, SNX13, SNX16, SNX2, SNX25, SOCS7, SON, SORBS2, SORD, SORL1, SOS1, SOS2, SOWAHB, SP140L, SPAST, SPATA20, SPECC1, SPG11, SPHK2, SPNS1, SPOCK1, SPOP, SPOUT1, SPRED1, SPTAN1, SPTBN2, SPTBN5, SPTLC3, SQSTM1, SRA1, SRCAP, SREBF1, SREK1, SRGAP2, SRP54, SRP72, SRPRA, SRRM2, SRRT, SSBP2, SSRP1, ST13, ST6GAL2, STAG1, STAM2, STARD3, STAT3, STAT5A, STAT6, STAU1, STAU2, STIL, STK11IP, STK3, STRAP, STRBP, STRIP1, STRN4, STX10, STX5, STX7, STXBP3, SUGP1, SULF1, SUPT6H, SUPV3L1, SUSD1, SUV39H1, SWT1, SYDE1, SYDE2, SYK, SYNE2, SYNRG, SYTL4, SYVN1, TAB1, TAB2, TADA2A, TAF1B, TAF1L, TAF5, TAGAP, TAP1, TARBP2, TARS2, TARS3, TBC1D1, TBC1D10C, TBC1D12, TBC1D15, TBC1D2, TBC1D25, TBC1D2B, TBC1D3B, TBC1D9, TBC1D9B, TBXAS1, TCAIM, TCEA3, TCERG1, TCF25, TCF7, TCF7L1, TDRD3, TECPR2, TENM4, TENT4B, TEPSIN, TERF2IP, TET3, TEX10, TFB2M, TFE3, TFEB, TGDS, TGFB1I1, TGFB2, TGFBRAP1, TGS1, THADA, THOC2, THOC5, THOP1, THRB, THSD4, THUMPD3, TIAL1, TICRR, TIE1, TINAGL1, TJAP1, TJP3, TLR3, TM4SF18, TM9SF4, TMC5, TMC8, TMEM131L, TMEM161A, TMEM175, TMEM214, TMEM248, TMEM43, TMEM63A, TMEM87A, TMEM87B, TMEM94, TMF1, TMOD2, TMPRSS13, TMPRSS15, TMPRSS6, TNFAIP1, TNFRSF21, TNIP1, TNMD, TNNT2, TNPO1, TNRC18, TNRC6A, TNS2, TOGARAM1, TOMM70, TOP2B, TOP3A, TP53, TP53BP1, TP63, TPM4, TPP2, TPRA1, TPX2, TRA2B, TRAF7, TRAM2, TRAP1, TRAPPC11, TRAPPC12, TREH, TRHDE, TRIM23, TRIM25, TRIM33, TRIM55, TRIM62, TRIP11, TRMT10A, TRMT1L, TRMT2A, TRMT6, TRPC4AP, TRPM4, TRPM7, TRPM8, TRRAP, TSEN2, TSEN54, TSLIG3B, TSPAN11, TSPAN33, TSPYL1, TTC14, TTC17, TTC38, TTC5, TTC7A, TTC7B, TTF2, TTLL5, TUBGCP3, TUBGCP5, TUBGCP6, TUT7, TWF1, TXNDC16, TXNRD3, TYRO3, U2SURP, UACA, UBA3, UBA6, UBAP2L, UBE2A, UBE2F, UBE2J1, UBE2O, UBE3B, UBE3D, UBE4B, UBOX5, UBP1, UBQLN4, UBR4, UBTF, UBXN6, UBXN7, UCP2, UFD1, UFSP2, UGCG, UGGT2, UHMK1, UHRF1, UHRF2, ULK2, UNC13D, UNC45A, UNC93B1, UNK, UNKL, UPF1, UPF3B, UPRT, URB2, USO1, USP11, USP13, USP16, USP19, USP25, USP26, USP3, USP33, USP39, USP4, USP40, USP42, USP45, USP46, USP47, USP48, USP7, USP8, UTP11, UTP20, UTP3, UTP6, UVRAG, UVSSA, VASP, VAV2, VEPH1, VEZT, VIRMA, VIT, VLDLR, VPS13A, VPS13D, VPS33A, VPS33B, VPS35L, VPS39, VPS41, VPS4A, VPS53, VPS54, VPS9D1, VRK2, VRK3, VWA2, VWA8, WASHC4, WASHC5, WDFY3, WDHD1, WDR19, WDR20, WDR26, WDR3, WDR33, WDR35, WDR36, WDR41, WDR43, WDR44, WDR45B, WDR46, WDR62, WDR7, WDR90, WFDC1, WIPI2, WIZ, WNK3, WRAP73, WWC1, WWC3, WWP1, WWP2, XDH, XPO5, XPO6, XPOT, XRCC1, XRCC2, XRN1, XRN2, XYLB, YAP1, YEATS2, YIPF2, YJU2B, YLPM1, ZBTB4, ZBTB40, ZC2HC1A, ZC3H11A, ZC3H14, ZC3H18, ZC3H4, ZC3H7A, ZC3H8, ZC3HAV1, ZCCHC8, ZFAT, ZFC3H1, ZFHX2, ZFHX3, ZFHX4, ZFPM1, ZFR2, ZFYVE26, ZFYVE27, ZFYVE28, ZMIZ2, ZMYND11, ZNF142, ZNF148, ZNF276, ZNF335, ZNF341, ZNF346, ZNF410, ZNF516, ZNF526, ZNF592, ZNF646, ZNF653, ZNF704, ZNF793, ZNF827, ZSWIM5, ZW10, ZXDA
